Paper: PMC11623953
Source: Rummagene, which extracts columns of genes from supplementary tables. Genes are given as human symbols even where the study used another organism, and not in the table's order.

Column: jciinsight-9-171705-s055.xlsx-Sheet1-Unnamed_0
Genes (7): BIRC5 CCNA2 CCNB1 CCNB2 CDK5 EPCAM SRSF1

Column: jciinsight-9-171705-s057.xlsx-Upregulated_Nf-kB_genes-Upregulated_Nf-κB_target_genes_in_low_DAB2IP_Luminal_A_group
Genes (159): ACOT13 ACP1 AHSA1 ALDOA AMZ2 AP2S1 ARPC5 ARV1 ATG5 AUP1 BANF1 BIRC5 BLVRB BNIP1 BRIP1 C10orf88 C19orf53 CACYBP CAPNS1 CBX3 CCDC47 CDK5 CHCHD4 CHGA CKS2 CLTC CNPY2 COIL COMMD7 COPS8 COX16 COX17 COX4I1 COX7A2L CSNK2B CXXC5 CYB561 CYCS DAP3 DHX40 DIABLO DSN1 EIF1 EIF1AD FABP6 FFAR2 FKBP4 FXR1 GAPDH GNAS GTF3A HEATR6 HNRNPA2B1 HNRNPC HNRNPL HNRNPU HSPB1 HSPD1 HSPE1 JAGN1 JMJD4 KLHL12 KRT18 KRT24 KRTCAP2 LSR MAD2L1BP MAFA MAGOHB MANEAL MAPKAPK5 MDH1 MRPL14 MRPL24 MRPS18C MRPS23 MRS2 MSMB MTCH2 NCBP2 NDUFA2 NDUFA3 NDUFA6 NDUFA7 NDUFAB1 NDUFC1 NDUFV2 NEDD8 NPRL2 NUDT1 NUTF2 PA2G4 PDCD2L PDCD5 PDE6D PDRG1 PEX7 PFDN4 PHB1 POLDIP2 POP4 PPIH PRDX1 PRELID1 PRMT1 PRR11 PRR15L PSCA PSMA3 PSMD6 PSME2 PWP1 RAB1A RABIF RANBP1 RNF149 RPL23A RPS6KB1 RTN3 SCOC SEC22A SKA2 SLC25A39 SLC2A14 SLC4A1AP SMG7 SMN1 SNRPA1 SNRPD3 SNRPE SNRPF SPDYC SPOP SRP54 SUCLG1 SYNGR2 TAGLN2 TBC1D7 TBCA TBCE TDP2 THOC3 TLCD1 TMED4 TMEM14C TMEM165 TRH TRIM37 TSG101 TSPAN13 TUBD1 UBE2D3 UBE2Q1 UCHL5 UQCC6 UQCR10 VRK1 WDR89 ZNF652

Column: jciinsight-9-171705-s057.xlsx-Downregulated_Nf-kB_genes-Downregulated_Nf-κB_target_genes_in_low_DAB2IP_Luminal_A_group
Genes (94): ABL1 ADAMTS8 AMOTL2 ASPG BMX BNC1 BTBD19 CACHD1 CAPN11 CCDC3 CCDC93 CDC14B CHST3 CIC CLCN6 COL16A1 COL18A1 COL23A1 CSRNP1 CXCL2 DOCK6 DST EDN1 EPHB6 ETS2 FAM168A FBXO32 FER1L5 FLNA FLT4 FOXK1 GFAP GLI2 HSPG2 IGF2 IL17B IRX4 JPH2 KCNN4 KIF26A LAMB3 LGR6 LIF LIMK2 LOXL4 MAMDC2 MAML2 MAP3K14 MGAT3 MOCS1 MT1M MTHFR MYLK NBPF1 NCOA7 NES NOS3 PAK3 PCBP3 PDGFA PDGFRA PER1 PHLDB1 PIGR PLEKHG2 PODXL PPP1R12B PROM1 PROX1 RAPGEF1 RASIP1 RCAN1 RIMS3 ROBO3 RPS6KA2 SAA1 SIN3B SLC12A4 SLC2A4 SMYD1 ST3GAL2 SVEP1 SVIL SYNPO SYT15 SYT8 TBC1D2B TDRD9 TNFRSF11B TNS1 TNXB ZBTB16 ZBTB40 ZFP36L2

Column: jciinsight-9-171705-s057.xlsx-Upregulated_All_genes-All_genes_significantly_upregulated_in_low_DAB2IP_Luminal_A_group
Genes (1003): AATF ABHD10 ABRACL ACOT13 ACOT8 ACOX1 ACP1 ACTL6A ACTR10 ACTR6 ADIPOR1 AGA AGR2 AHSA1 AIMP1 ALDOA ALG14 ALG3 ALYREF AMZ2 ANAPC10 ANAPC11 ANAPC5 ANAPC7 ANKRD30B AP1M2 AP1S1 AP2S1 APOO APRT ARF1 ARF6 ARL1 ARL6IP1 ARL8A ARL8B ARMC8 ARPC3 ARPC4 ARPC5 ARV1 ASAH2B ATG3 ATG5 ATIC ATOX1 ATP23 ATP5F1B ATP5F1C ATP5F1E ATP5MC1 ATP5MC2 ATP5MC3 ATP5ME ATP5MF ATP5MJ ATP5MK ATP5PB ATP5PD ATP5PF ATP6V0B ATP6V0E1 ATP6V1D ATP6V1E1 ATP6V1F ATP6V1G1 ATRAID AUP1 AURKB BANF1 BCAP31 BCAS2 BFSP2 BIRC5 BLOC1S1 BLOC1S2 BLOC1S4 BLVRB BNIP1 BOLA3 BPNT1 BRAP BRIP1 BRIX1 BRK1 BROX BSG BTF3 BTF3L4 BUD23 BUD31 BZW2 C10orf88 C12orf60 C14orf119 C17orf58 C18orf21 C19orf53 C1D C1GALT1C1 C1orf50 CACYBP CALCOCO2 CALM1 CALM2 CAPNS1 CAPZA1 CBX3 CBX4 CBX8 CCDC167 CCDC34 CCDC43 CCDC47 CCDC59 CCK CCNA2 CCNB1 CCNB2 CCNE1 CCT3 CCT4 CCT5 CCT6A CCT7 CCT8 CCZ1 CD24 CDC45 CDC6 CDK5 CDK5R2 CDK7 CDKN3 CEBPG CENPM CENPU CEP95 CETN2 CETN3 CFAP36 CGRRF1 CHCHD1 CHCHD2 CHCHD4 CHGA CHMP5 CHRNA9 CIAO2A CIAO2B CIB3 CINP CISD2 CISD3 CKB CKS2 CLIC1 CLPP CLTC CMAS CMBL CMC1 CMC2 CNIH1 CNOT11 CNPY2 COA3 COA5 COA6 COA8 COG2 COIL COL2A1 COMMD10 COMMD7 COP1 COPB2 COPG1 COPRS COPS3 COPS6 COPS7A COPS8 COPS9 COPZ1 COQ2 COQ5 COX11 COX14 COX16 COX17 COX4I1 COX5A COX5B COX6A1 COX6B1 COX7A2 COX7A2L COX7B COX7C COX8A COXFA4 CPSF3 CRIP1 CRLS1 CRYBA2 CSAG1 CSE1L CSMD3 CSNK2B CSTF3 CXCL9 CXXC5 CYB561 CYB5R1 CYCS CYP2A6 CYP2A7 CYP2B6 CYP2C18 CYP3A5 DAD1 DAP3 DCK DCXR DDIT3 DDX1 DDX39A DDX56 DEDD2 DENR DGUOK DHRSX DHX40 DIABLO DLL3 DNAJB11 DNAJC19 DNAJC7 DPY30 DRG1 DSN1 DTYMK DUS4L DYNC2LI1 DYNLL1 DYNLL2 DYNLRB1 DYNLT1 DYNLT2B EAF2 EAPP EBP ECE2 ECHS1 EEF1E1 EIF1 EIF1AD EIF2AK1 EIF2B1 EIF2B2 EIF2S2 EIF3B EIF6 EIPR1 ELAVL1 ELMOD2 ELOB ELOC EMC3 EMC7 EMC9 EME1 EMG1 ENOPH1 EOLA1 EOLA2 EPCAM EPN3 ERAL1 ERGIC2 ERGIC3 ERH ERLEC1 EXOSC1 EXOSC9 EYA1 EZR FABP6 FAM177A1 FAM220A FARSB FFAR2 FGF12 FH FIBP FKBP3 FKBP4 FLAD1 FOXD1 FRG1 FUNDC1 FUNDC2 FXR1 FXYD3 GABRA3 GAPDH GDI1 GDI2 GDPD1 GEMIN2 GEMIN6 GEMIN7 GGCT GGPS1 GHITM GIN1 GINS2 GLO1 GLRX2 GLRX3 GNAS GNG4 GNG5 GNPAT GOLT1B GON7 GOT2 GPER1 GPHRA GPI GPN1 GPN3 GPS1 GPX4 GRPEL1 GRSF1 GSKIP GTF2A2 GTF2E2 GTF2H5 GTF3A GUF1 H1-2 H2AC20 H2AC4 H2AC6 H2AC7 H2AJ H2AZ1 H2AZ2 H2BC12 H2BC15 H2BC5 H3-3A H3-3B H3-5 H3C10 H3C3 H3C4 H4C11 H4C14 H4C9 HAX1 HEATR6 HID1 HIGD2A HINT2 HM13 HMCES HNRNPA2B1 HNRNPC HNRNPL HNRNPU HOMEZ HPRT1 HSBP1 HSD17B10 HSDL1 HSP90AA1 HSP90AB1 HSPB1 HSPD1 HSPE1 HTATSF1 HTR1E IAH1 IARS2 IER3IP1 IFT22 IFT43 ILF2 IMMP1L INA ING2 INTS13 IPO4 ISCA2 ISOC2 JAGN1 JKAMP JMJD4 JPT1 JTB KANSL2 KAT7 KCMF1 KDELR1 KDELR2 KGD4 KLHL12 KPNA2 KRT18 KRT24 KRT78 KRTCAP2 LAMTOR2 LAMTOR5 LAS1L LCLAT1 LEO1 LRR1 LRRC23 LRRC46 LRRC59 LRRC63 LSM3 LSM5 LSR LTAP1 LYPLAL1 LYSET MACROD2 MAD2L1 MAD2L1BP MAFA MAGEA12 MAGEA3 MAGEB2 MAGOHB MALSU1 MANEAL MAPKAPK5 MARCHF10 MB MCTS1 MDH1 MEA1 MED31 MED6 MED7 MESD METTL21A METTL23 METTL26 METTL2A METTL5 METTL6 MFF MFSD11 MGST2 MGST3 MIA2 MIEN1 MIX23 MKKS MNAT1 MND1 MOB4 MORN2 MPC2 MRFAP1 MRFAP1L1 MRM2 MRPL10 MRPL14 MRPL17 MRPL18 MRPL23 MRPL24 MRPL27 MRPL3 MRPL32 MRPL33 MRPL35 MRPL40 MRPL42 MRPL44 MRPL47 MRPL51 MRPL52 MRPL55 MRPL57 MRPL58 MRPL9 MRPS15 MRPS16 MRPS18C MRPS22 MRPS23 MRPS33 MRPS35 MRPS5 MRPS7 MRS2 MSMB MSRB2 MTA3 MTCH2 MTFR2 MTIF2 MTIF3 MTUS2 MTX1 MTX2 MYL12B MZT1 NAA20 NAXE NCBP2 NDUFA1 NDUFA12 NDUFA13 NDUFA2 NDUFA3 NDUFA5 NDUFA6 NDUFA7 NDUFA9 NDUFAB1 NDUFAF8 NDUFB1 NDUFB11 NDUFB2 NDUFB3 NDUFB4 NDUFB5 NDUFB8 NDUFC1 NDUFS3 NDUFS4 NDUFS5 NDUFV2 NECAP1 NEDD8 NENF NEU1 NEUROD1 NFS1 NGDN NHERF1 NICOL1 NIF3L1 NIT2 NKAP NME1 NOL10 NOL11 NOL7 NOP10 NOP56 NOP58 NOSIP NOX1 NPM1 NPRL2 NPW NSDHL NSF NSL1 NUDT1 NUDT19 NUDT5 NUDT9 NUP37 NUP85 NUTF2 OAZ1 OCIAD1 OCIAD2 ORC4 ORC5 ORMDL2 OST4 PA2G4 PACC1 PAFAH1B3 PAICS PAIP1 PAIP2 PCK2 PCLAF PCNA PDCD2L PDCD5 PDCL3 PDE6D PDHA1 PDRG1 PDZD11 PET100 PET117 PEX13 PEX7 PFDN2 PFDN4 PFDN6 PGAP3 PGK1 PHB1 PI4K2B PIGC PIGF PIGH PIGM PIGU PIGX PIH1D1 PIN4 POLB POLD2 POLDIP2 POLG2 POLR2C POLR2G POLR2H POLR2I POLR2J POLR2K POMP POP4 POP5 POP7 PPCS PPHLN1 PPIA PPIH PPIL1 PPM1A PPM1E PPM1G PPP1CC PPP1R7 PPP2CA PPP2R1A PPP3R1 PRDX1 PRDX4 PRDX6 PRELID1 PRELID3B PRH2 PRIM1 PRKAG1 PRKAR1A PRMT1 PRR11 PRR13 PRR15L PRSS1 PSCA PSEN2 PSENEN PSMA1 PSMA2 PSMA3 PSMA4 PSMA5 PSMB1 PSMB3 PSMB4 PSMB5 PSMC2 PSMC4 PSMC5 PSMC6 PSMD10 PSMD12 PSMD13 PSMD14 PSMD3 PSMD4 PSMD6 PSMD8 PSME1 PSME2 PSME3IP1 PSMF1 PSMG2 PSMG3 PTGES3 PTPMT1 PTRH2 PTS PTTG1 PWP1 PXMP2 PYCR2 RAB11A RAB1A RAB25 RAB3A RAB5IF RABIF RAC1 RAC3 RAD51C RAE1 RAMAC RAMACL RAN RANBP1 RARS1 RBM8A RBMX RBMX2 RBX1 RDH11 RDH14 RDH16 RFC2 RFC4 RHBDD2 RHBG RHEB RHNO1 RIDA RIIAD1 RNF103 RNF113A RNF13 RNF149 RNF181 RNF187 RNF43 RNF7 RNFT1 RNFT2 RNPEP ROMO1 RPA3 RPAP3 RPF1 RPL19 RPL23A RPL26L1 RPL36AL RPL38 RPN1 RPN2 RPS6KB1 RRM2 RRP36 RTCA RTN3 RTN4IP1 RTRAF RUMY1 RUMY4 RUNDC3A RUVBL1 RUVBL2 S100G SAP18 SAR1B SCCPDH SCFD1 SCNM1 SCOC SDF2 SDHAF2 SDHB SEC13 SEC22A SEC61G SELENOK SELENOS SELENOT SERP1 SERTAD3 SETD3 SF3B6 SFTPA2 SFXN1 SFXN4 SKA2 SKA3 SKIC8 SKP1 SLBP SLC25A14 SLC25A17 SLC25A39 SLC25A4 SLC2A14 SLC30A8 SLC35B1 SLC38A6 SLC39A11 SLC3A2 SLC4A1AP SLC50A1 SLC5A12 SLC61A1 SLC8A2 SLIRP SMARCD2 SMG7 SMG8 SMIM15 SMIM22 SMIM26 SMIM7 SMN1 SMUG1 SMYD3 SNAPIN SNF8 SNRNP25 SNRNP27 SNRPA1 SNRPB SNRPB2 SNRPC SNRPD1 SNRPD3 SNRPE SNRPF SNRPG SNW1 SOD1 SP9 SPAG4 SPANXB1 SPATA17 SPCS1 SPDYC SPOP SRA1 SRD5A3 SREK1IP1 SRP19 SRP54 SRP68 SRP9 SRPRB SRSF1 SRSF2 SRSF3 SRSF7 SS18L2 SSB SSBP1 SSC4D SSR2 SSR4 STAMBP STIP1 STMP1 STRAP STXBP5L STYXL1 SUCLG1 SUMO1 SUMO2 SUPT4H1 SURF1 SYCE3 SYNGR2 TACO1 TAF9 TAGLN2 TALDO1 TARDBP TATDN3 TBC1D7 TBCA TBCE TBL2 TDP2 THAP8 THOC3 THOC7 TIGD3 TIMCC TIMM10 TIMM17A TIMM17B TIMM23 TIMM9 TIMMDC1 TIPRL TLCD1 TLK2 TMBIM6 TMCO1 TMED2 TMED4 TMEM106C TMEM11 TMEM128 TMEM147 TMEM14A TMEM14B TMEM14C TMEM165 TMEM183A TMEM208 TMEM230 TMEM254 TMEM33 TMEM41B TMEM54 TMEM60 TMEM9 TMSB10 TMX2 TNNI3K TOB1 TOMM70 TP53RK TPI1 TPRKB TRAPPC2B TRAPPC2L TRAPPC4 TRH TRIAP1 TRIM37 TRMT10C TRMT112 TRMT5 TSACC TSEN15 TSG101 TSLIG1 TSNAX TSPAN13 TTC1 TTC9 TUBD1 TXN TXNDC17 TXNDC9 TXNL4A TYRP1 UBA2 UBB UBE2A UBE2C UBE2D2 UBE2D3 UBE2E1 UBE2F UBE2K UBE2L3 UBE2N UBE2Q1 UBE2S UBE2T UBE2Z UBL5 UCHL5 UFD1 UGT1A6 UPRT UQCC2 UQCC6 UQCR10 UQCR11 UQCRFS1 UQCRH USP14 USP39 UTP18 UXT VAMP8 VBP1 VCF1 VCF2 VDAC2 VGF VPS25 VPS29 VPS33A VRK1 VRK3 VSTM2A VTI1B WDR53 WDR89 WDSUB1 WFDC10B WFDC3 YAE1 YIPF3 YPEL5 ZCRB1 ZNF652 ZNF805 ZNHIT3 ZNRD2 ZPLD1

Column: jciinsight-9-171705-s057.xlsx-Downregulated_All_genes-All_genes_significantly_downregulated_in_low_DAB2IP_Luminal_A_group
Genes (732): A2M ABCA10 ABCA9 ABCB1 ABCB5 ABL1 ACSM3 ACTA2 ACTG2 ADAM33 ADAMTS1 ADAMTS10 ADAMTS3 ADAMTS5 ADAMTS8 ADAMTS9 ADAMTSL4 ADCY3 ADCY4 ADCYAP1 ADCYAP1R1 ADGRA1 ADGRA2 ADGRD2 ADGRL3 ADRB2 AFAP1L1 AGPAT4 AKAP12 ALB ALDH1A2 ALDH3A1 ALK ALKAL2 ALX4 AMOTL1 AMOTL2 ANGPT4 ANGPTL1 ANGPTL7 ANK2 ANKDD1A ANKRD53 ANKRD6 ANKRD65 AOC3 APBA1 AQP1 ARAP1 ARAP3 ARHGAP20 ARHGAP23 ARHGEF15 ARHGEF17 ARHGEF4 ARHGEF40 ART5 ASPG ASTN1 ATOH8 ATP1B2 B3GALT1 BBOX1 BCL6B BHMT2 BMP6 BMX BNC1 BOC BPI BTBD19 BTNL9 C10orf90 C15orf62 C1QL2 C1RL C22orf23 C4BPA C8orf88 CACHD1 CACNA1G CALCOCO1 CALN1 CAPN11 CAPZA3 CAV1 CAV2 CAVIN1 CAVIN2 CBX7 CCDC3 CCDC68 CCDC8 CCDC80 CCDC85A CCDC93 CCN2 CCN6 CD164L2 CD300LG CD93 CDC14B CDH12 CDH23 CDH3 CDH5 CDK5RAP2 CDO1 CELA2B CFI CHRM5 CHRNA7 CHST3 CIC CKMT2 CLCA4 CLCN6 CLDN11 CLDN19 CLDN5 CLXN CMA1 CMTM5 CNN1 CNTN6 CNTNAP1 CNTNAP3 CNTNAP3B COL14A1 COL15A1 COL16A1 COL17A1 COL18A1 COL23A1 COL25A1 COL4A2 COL6A6 CORO2B CPA1 CPXM1 CPZ CRB2 CRHR2 CRISPLD1 CRISPLD2 CRYAB CSDC2 CSPG4 CSRNP1 CSRNP3 CTDSP2 CTIF CTSG CTXN3 CUBN CX3CL1 CXCL2 CYGB CYP26B1 CYRIA CYYR1 DAB2IP DCHS1 DCHS2 DCLK2 DCT DDX43 DENND2B DEPP1 DES DHH DIPK2B DLK2 DLL1 DLL4 DMD DNAAF9 DOCK6 DPP6 DSC1 DSG1 DST DUSP7 DZIP1 DZIP1L ECRG4 EDN1 EDN3 EGFLAM EGFR ELFN1 ELN EMILIN3 EMP1 ENPP2 ENPP6 EOGT EPAS1 EPB41L2 EPHB1 EPHB6 ERG ESRRB ETS2 ETV3L ETV5 EVC2 FAM107A FAM110D FAM13C FAM168A FAM171A1 FAM20C FAM43A FAT2 FAT4 FBLN5 FBLN7 FBXL22 FBXO32 FCGR3B FER1L5 FES FGF1 FGF2 FHL1 FHOD3 FIGNL2 FLNA FLNC FLRT2 FLT4 FMO2 FNDC4 FOXC1 FOXC2 FOXK1 FREM1 FXYD6 GABRA4 GABRE GAS6 GAS7 GCKR GDF10 GFAP GIMAP5 GLB1L3 GLI1 GLI2 GLP2R GLYATL2 GNAL GOLGA6L4 GPIHBP1 GPM6B GPR146 GPR161 GPR17 GPR20 GPRASP1 GPRC5B GRAMD2A GRAMD2B GREM2 GRIA4 GRID1 GRIN2B GRIP2 GRM2 GSE1 GSN H6PD HAND2 HAP1 HDAC4 HEG1 HIC1 HLF HOXA2 HOXA3 HOXA4 HOXA5 HOXA6 HOXA7 HOXA9 HPGD HPSE2 HS3ST4 HSD17B2 HSPA12B HSPB7 HSPG2 HTR2A HYCC1 ICAM5 IFFO2 IGDCC4 IGF1 IGF2 IGFN1 IGSF10 IL17B IL17RD IL33R IL34 INSYN2B IQCJ-SCHIP1 IRAG1 IRX1 IRX4 ISM1 ITGA7 ITGA9 ITIH3 ITIH5 ITPRID1 ITPRIP ITPRIPL1 JAM3 JPH2 JPH4 JRK KANK1 KANK2 KANK3 KCNA1 KCND1 KCNE1 KCNJ16 KCNMB1 KCNN4 KCTD14 KIAA1614 KIAA1755 KIF26A KIFC3 KIRREL1 KIT KLF13 KLF15 KLHL13 KLHL21 KLHL29 KLHL3 KLHL33 KLK5 KLK8 KRT14 KRT17 KSR1 LAMA1 LAMB1 LAMB3 LAMC3 LANCL3 LATS2 LCN10 LCN6 LDB2 LDLRAD2 LEFTY2 LGI4 LGR6 LHFPL6 LIF LIMK2 LIMS2 LIPE LMOD1 LOXHD1 LOXL4 LRFN5 LRP1 LRRC32 LRRC3B LRRC8A LRRN4CL LTBP2 LTBP4 LUZP1 LYNX1 LYVE1 LZTS1 MAB21L1 MAFG MAFK MAMDC2 MAML2 MAN2A2 MAP3K14 MAPKBP1 MAS1L MASP1 MATN1 MATN2 MCAM MEDAG MEIS2 MET MFAP4 MFGE8 MGARP MGAT3 MIA MICAL3 MICALL1 MID1 MLXIP MME MMRN1 MMRN2 MOB3B MOCS1 MPRIP MPZ MRAS MRGPRE MRGPRF MRGPRX3 MS4A4E MSRB3 MT1M MT1X MTHFR MUC19 MVB12B MYH11 MYLK MYLK4 MYO18A MYO1H MYOCD MYOM1 MYOM3 NATD1 NBPF1 NCKAP5L NCOA7 NDRG2 NDST1 NES NEUROG2 NGFR NKAPL NLGN2 NNAT NOD1 NOS3 NOTCH1 NOTCH4 NPR1 NPR2 NPY NPY2R NRG1 NRG2 NRIP2 NRXN2 NSG1 NTF4 OAF OBSCN OCA2 OGN OPRPN OR7A5 OR7C1 OSR1 OVCH2 OXTR P3H2 PAK3 PAK5 PALD1 PALM2AKAP2 PAMR1 PAPPA PCBP3 PCDHGC3 PCSK7 PDE1C PDE2A PDE3A PDGFA PDGFRA PDGFRB PDK4 PDZRN3 PEAR1 PELI2 PER1 PGAP4 PGF PGM5 PHKG1 PHLDB1 PHYHIP PIGR PIK3C2G PKD1 PKD2 PKN3 PLAGL1 PLB1 PLCZ1 PLD5 PLEKHG1 PLEKHG2 PLEKHM2 PLPP3 PLSCR4 PLXDC1 PLXNA1 PODN PODXL POLR2F POU6F1 PPM1F PPP1R12B PPP1R14A PRDM11 PRDM16 PRELP PRG2 PROM1 PROS1 PROX1 PRR33 PRRC2B PRRG3 PRSS51 PRX PTCH2 PTGFR PTN PTPN14 PTPN21 PTPN5 PTPRM PTX3 RAB43 RAB44 RAB7B RAPGEF1 RARRES1 RASA3 RASIP1 RASL12 RBFOX2 RBMS2 RCAN1 RELN RGMA RGR RHOJ RIMS3 RNASE7 RNF175 RNF186 ROBO3 ROBO4 ROPN1 ROR1 RP1L1 RPS6KA2 RUSC2 RYR3 S1PR1 SAA1 SAA2 SAA2-SAA4 SAA4 SAMD4A SAMD5 SBF1 SCARA3 SCARF1 SCGB2A1 SCHIP1 SCN2B SCN4B SCN5A SCRG1 SDC3 SEMA3G SERPINF2 SFRP1 SGCA SGK1 SH3D19 SH3PXD2A SHANK3 SHE SHISA3 SHROOM1 SIN3B SKI SLC12A4 SLC14A1 SLC16A12 SLC1A7 SLC22A11 SLC27A6 SLC28A3 SLC2A4 SLC2A9 SLC39A12 SLC4A10 SLC6A14 SLC6A2 SLC7A3 SLC8A3 SLIT2 SLIT3 SMAD9 SMTN SMYD1 SNAI2 SNCA SNED1 SNX33 SOBP SOX17 SOX7 SOX8 SPARCL1 SPHKAP SPMIP8 SPNS2 SPRY1 SPRY2 SPTA1 SPTB SRF SRL SRPX ST3GAL2 ST8SIA2 STAB1 STAB2 STAC STAC2 STARD8 STARD9 STX1B SUN2 SV2A SVEP1 SVIL SYDE1 SYNE3 SYNM SYNPO SYT15 SYT8 SZT2 TACR1 TAFA3 TAGLN TAL1 TAMALIN TBC1D2B TCEAL2 TCEAL5 TCEAL7 TCF23 TDRD10 TDRD9 TESC TGFBR2 THSD1 TIE1 TINAGL1 TLN1 TMEFF2 TMEM132C TMEM178A TMEM200C TMEM204 TMEM213 TMEM252 TNFRSF10D TNFRSF11B TNFSF15 TNN TNS1 TNS2 TNS4 TNXB TP53AIP1 TP63 TPPP2 TRABD2B TRAM2 TREH TRIM29 TRPM3 TRPM6 TSHZ2 TSHZ3 TSLP TSPAN11 TTLL11 TTYH1 USHBP1 UTS2R VASH1 VSNL1 VWF WASF2 WDR81 WDR86 WIF1 WNT5B WSCD1 WSCD2 WWTR1 YPEL4 ZBTB16 ZBTB40 ZBTB47 ZC3H12B ZC3H7B ZCCHC24 ZFP36L2 ZFTA ZNF366 ZNF469 ZNF521 ZNF532 ZNF618

Column: jciinsight-9-171705-s059.xlsx-MotifLocations_M00054_NFkB-gene_name
Genes (40): ALDOA ARL6IP1 ARL8B ATP5MC1 BLOC1S1 CAPZA1 CRYBA2 ELAVL1 EPN3 FFAR2 FGF12 GLRX3 GNG4 H4C11 H4C9 JAGN1 LSR MIX23 MRPL14 MRPL52 NIT2 PDE6D PIGC POLR2I PSMA4 PSME2 RBX1 SEC22A SMG7 SNRPA1 SUCLG1 SUMO2 TIMM10 TMBIM6 TMEM54 TSG101 UBE2D3 UBE2E1 VGF ZNRD2

Column: jciinsight-9-171705-s059.xlsx-MotifLocations_M00051_p50-gene_name
Genes (74): ALDOA ARL8A ARL8B ARPC5 ATP6V0B BLOC1S1 C1D CBX4 CBX8 CCNE1 CETN2 CHMP5 COL2A1 CRIP1 CRLS1 CRYBA2 CSMD3 DYNLRB1 ELOC FFAR2 FGF12 FIBP FXYD3 GHITM ILF2 ING2 LAMTOR2 LSR MRPL14 MTA3 MTX1 NDUFA7 NIT2 NOL10 PDE6D PDHA1 POLR2I PPM1A PRELID1 PRR15L PSMA4 PSMA5 PSMB4 PSMD6 PSME2 RAB1A RBX1 RDH11 RIIAD1 RPL23A RRM2 SEC22A SKP1 SLC25A14 SLC50A1 SMG7 SRP54 SRP68 SSB SUMO2 TLCD1 TMBIM6 TMEM106C TMEM165 TMEM54 TP53RK TSG101 UBE2E1 UBE2Q1 UBE2S UFD1 VGF YIPF3 ZNRD2

Column: jciinsight-9-171705-s059.xlsx-MotifLocations_M00052_p65-gene_name
Genes (50): AGR2 ARL8B ATP5MC1 ATP6V1F CAPNS1 CAPZA1 CRYBA2 DLL3 EAPP ELAVL1 FFAR2 FGF12 GLRX3 GNG4 JAGN1 LSR MANEAL MFSD11 MIX23 MNAT1 MRPL14 NDUFA9 NDUFV2 NIT2 PDE6D PIGC PIGM POLR2I PRR15L PSMA4 PSMD10 PSME2 RARS1 RBX1 RDH11 RHEB SEC22A SLC35B1 SNRPA1 STXBP5L SUCLG1 SUMO2 TAGLN2 TIMM10 TMBIM6 TSG101 UBE2D3 UBE2E1 VGF ZNRD2

Column: jciinsight-9-171705-s059.xlsx-MotifLocations_M00194_NfkB-gene_name
Genes (20): ARL8B BLOC1S1 BTF3L4 CAPZA1 CCNE1 CSMD3 DDIT3 FFAR2 FGF12 HNRNPA2B1 LSR PAFAH1B3 PDE6D PIGC SLC35B1 SLC50A1 TIMM10 TIPRL UBE2E1 YIPF3

Column: jciinsight-9-171705-s059.xlsx-MotifLocations_M00208_NFkB-gene_name
Genes (32): ATP5MC3 BNIP1 BTF3L4 CAPZA1 CCNE1 COX5A CRIP1 DDIT3 DYNLRB1 FFAR2 FGF12 GNG4 H4C11 JAGN1 LSR NOP10 PDE6D PIGC RARS1 RFC4 RNFT1 SEC22A SLC50A1 SMG7 SNRPA1 SNW1 SREK1IP1 SUMO2 TIMM10 UBE2E1 VSTM2A YIPF3

Column: jciinsight-9-171705-s059.xlsx-MotifLocations_M00053_crel-gene_name
Genes (48): AGR2 ARL6IP1 ARL8B ATP5MC1 ATP6V1F CAPNS1 CAPZA1 CENPM CRYBA2 DLL3 EAPP EIF1 ELAVL1 FFAR2 FGF12 GLRX3 GNG4 IPO4 JAGN1 LSR MANEAL MFSD11 MIX23 MNAT1 MRPL24 MRPL52 NDUFV2 NIT2 PGAP3 PIGM PSMD10 PSME2 RARS1 SEC22A SLC35B1 SNRPA1 SNW1 STXBP5L SUCLG1 SUMO2 TAGLN2 TIMM10 TMBIM6 TSG101 UBB UBE2D3 UBE2E1 ZNRD2

Column: jciinsight-9-171705-s060.xlsx-FigS3A-Unnamed_0
Genes (12): AURKB BIRC5 BUB1 CCNA2 CCNB1 CCND1 CCNE1 CDK1 DAB2IP KRT6A PLK1 TOP2A
